Paper: PMC4617429
Source: Rummagene, which extracts columns of genes from supplementary tables. Genes are given as human symbols even where the study used another organism, and not in the table's order.

Column: MI2015-942948.nxml--Cytokines_and_chemokines
Genes (15): EGF, IL17A, IL7, IL6, IL3, VEGFA, IL5, IL1B, IL4, CCL2, IL2, IL15, CXCL10, IL13, IL10
